Paper: PMC9160031
Source: Rummagene, which extracts columns of genes from supplementary tables. Genes are given as human symbols even where the study used another organism, and not in the table's order.

Column: 41401_2021_745_MOESM1_ESM.docx-0-Gene
Caption: while the ACC, SE, and SP values also presented the same trend (Supplementary Fig. **1**)  Supplementary Material
Genes (6): AGTR1, PTPN1, CYP17A1, HSD11B1, HMGCR, AR
